Paper: PMC13739473
Source: Rummagene, which extracts columns of genes from supplementary tables. Genes are given as human symbols even where the study used another organism, and not in the table's order.

Column: Supplementaryfile1.xlsx-Title_and_abstract_screening-Primary_exclusion_code
Genes (5): DIO2, CENPX, ACKR2, UBA7, MAB21L3
